Paper: PMC7441318
Source: Rummagene, which extracts columns of genes from supplementary tables. Genes are given as human symbols even where the study used another organism, and not in the table's order.

Column: 41598_2020_Article_70656.nxml--Unnamed_8
Caption: are shown in Table S4a. (c) Example of a non-coding biallelic deletion (AU-16801, Table **2**)  List of all qPCR confirmed rare biallelic deletions (CNV0) among individuals with ASD in the HMCA collectionC3orf58PABPC4LAGR3CD36MSR1BCAS1MTMR3
Genes (7): AGR3 BCAS1 CD36 DIPK2A MSR1 MTMR3 PABPC4L
